Paper: PMC10686980
Gene lists read by software from the paper's tables and supplementary files (Rummagene). Names were converted to human gene symbols, whatever the organism studied; row order is not kept.

Column: 41598_2023_48323_MOESM1_ESM.docx-0-Gene_symbols_of_the_differentially_expressed_proteins_obtained_from_volcano_plots
Caption: PanNET demonstrated 69 downregulated proteins and 6 upregulated proteins compared to Grade I PanNET (**Supplementary File, Table S1**)  Supplementary Information
Genes (12): MYL6 FLNA TUBB ITGA2B ACTN1 MYL9 MYH9 FCN3 LPA VASP LIMS1 FN1

Column: 41598_2023_48323_MOESM1_ESM.docx-0-Gene_symbols_of_the_differentially_expressed_proteins_obtained_from_volcano_plots_1
Caption: PanNET demonstrated 69 downregulated proteins and 6 upregulated proteins compared to Grade I PanNET (**Supplementary File, Table S1**)  Supplementary Information
Genes (19): RDX COMP CPNE1 DIAPH1 UNC13D ADAMTSL4 RAN HNRNPC GPX3 MPP1 OAF FKBP3 ANGPTL6 SAR1A IGF1 C1QA IGL MGAT1 GNPTG

Column: 41598_2023_48323_MOESM1_ESM.docx-0-Gene_symbols_of_the_differentially_expressed_proteins_obtained_from_volcano_plots_3
Caption: PanNET demonstrated 69 downregulated proteins and 6 upregulated proteins compared to Grade I PanNET (**Supplementary File, Table S1**)  Supplementary Information
Genes (66): CFHR3 STXBP2 IDH2 MYL9 PCYOX1 FCN2 PDIA5 F12 ASPN SKAP2 TPM3 COX6B1 SERPINA3 TUBA4A HNRNPU ATP5F1B TMOD3 FLNA HSPA5 APOB CAPZA1 NCK2 C1QA VIM SCGB3A1 ORM1 FGA PDCD10 BTD GC CAPZB HNRNPK YARS1 PCOLCE YWHAE ITGB3 MYH9 MNDA FYB1 KPNB1 ATP5F1A ITGA2B H4C1 APOA2 PDIA6 GNAI2 TUBA1B PFKP TUBB VCP CLTC C1QB MYL6 ACTN1 HCLS1 COMP TLN1 TGFB1I1 SPP2 EEF2 HSP90B1 EHD1 ACTG1 ITIH2 FN1 HGFAC
